Paper: PMC5671803
Source: Rummagene, which extracts columns of genes from supplementary tables. Genes are given as human symbols even where the study used another organism, and not in the table's order.

Column: cir-136-1824-s004.xls-Imprinted_genes_list-Gene
Genes (345): PPP1R9A, HLA-DPB1, ITGB2, MECOM, CUL7, COL6A6, PLLP, BMP8B, FBRSL1, NKX6-2, CYS1, MCTS2, SCGB1D2, CPA4, SGCE, HLA-F, SCARA5, CBR1, IL1B, SLC18A2, HOXA2, NR1D1, L3MBTL1, LSMEM1, RBP5, VENTX, ADRA2C, RNF39, ISM1, FSIP1, CYP1B1, H2BC26, HLA-DMA, ACE, ACSL5, LIN28B, MUC20, ZIC1, NTM, PDE4D, GCSH, HLA-DRA, ADRA2A, PHLDA2, TSPAN8, PAOX, GDA, NCF2, SLC16A9, ZDBF2, CD44, FCER1G, DEPTOR, IL1RN, DNMT1, GLIS3, TIGD1, IGF2, FOXG1, SNRPN, NAA60, RASA1, MKRN3, MAP3K5, PRKAG2, THSD7A, FASTK, ISL1, SPA17, MFN1, THEMIS2, LAPTM5, TMEM52, CXCL16, SPRR3, ZNF136, MAGEL2, THEM4, DHFR, CPXM2, MRGBP, RGS1, FXYD3, PCK2, STBD1, HOXC9, SIM2, ABCG8, ZNF229, VSTM5, PRDM16, SPOCK1, DNER, SALL1, ARC, COPS9, SNCG, CYBRD1, CAPN5, CLDN5, PCDH17, VAX2, PKP3, ATP10A, CHI3L1, MITF, MAGI2, TMEM45B, VWA2, ZFAT, CD52, GDAP1L1, HLA-DMB, TP73, NUDT12, GRB10, ACCS, CELF4, TCN2, GLI3, LILRB4, GAREM1, NPAP1, HOXA11, TMEM247, APCDD1, NDN, CDKN1C, FGFRL1, CMTM3, IGFBP1, MEGF6, SPP1, TLE5, MUC1, RHOBTB3, ZIM2, ALKBH3, HOXA5, CFAP46, C1R, DMKN, TNXB, DLGAP2, SGK2, HLA-DPA1, CDK4, G0S2, LDB1, FERMT2, HAND2, C4BPA, FAM47E-STBD1, E2F7, CFI, OLFML3, IRF7, RB1, LUM, PEG3, ZNF581, RAC2, SNURF, GCNT3, KCNK9, PAEP, CHD7, HOXB3, TYROBP, GPT, GAST, FAM20A, GPR183, RAC1, NAP1L5, CYP2J2, OR11L1, NNAT, C3, TPTE, SLC33A2, SOX8, NLGN2, C9orf85, RTL1, NLRP2, FNBP4, INS, BCL2A1, DIRAS3, HOXC4, BTNL2, CMKLR2, WRAP73, CD74, HOXB2, TMEM176A, SDCBP2, ZNF280A, ZNF597, SLC3A1, PSMC6, PROSER2, GNLY, HES1, LRRTM1, PTPRR, HLA-A, FAM50B, ANO1, GATA3, FLAD1, ZFP36L2, HNF1B, LY6D, SPARCL1, TMEM88, ALDH1L1, HLA-B, PSCA, TXNIP, HOXA4, INS-IGF2, RORC, ATP5MK, EVX1, ZNF225, TMEM60, CHMP2A, OBSCN, ADAMTS16, CCDC85A, HSPA6, DKK1, SLC1A1, ALPP, MT1E, FUCA1, RPL22, PLEKHG4B, VIM, HOXA3, GLT1D1, CSF2, IRX3, SULF2, MEST, MZF1, FMNL1, PTPN14, RAB1B, MRAP2, ADA2, GNAS, NPFFR2, KLK11, NIPAL1, OSBPL5, ZNF714, RNASE4, PLPP2, C1S, ACD, MLPH, AGO1, PHPT1, IDNK, DGCR6, ANKRD55, SPON2, MUC16, DLK1, ALDH1A1, GOLGA8A, LIF, DVL1, HLA-DRB1, RNFT2, TSHZ3, ACKR1, DLX5, SLC4A2, EGFL7, PURG, PEG10, USB1, MUC4, APBA1, CXCL14, N4BP2L1, PIERCE1, MGP, PLAGL1, CALCRL, MCCC1, VNN1, C1QA, LAMB3, DGCR6L, KBTBD3, ZC3H12C, KLF14, SLC67A1, MYL6, ABCC9, MMP1, NKAIN3, IFITM1, PRKRA, APOBEC2, TMEM255B, CHST8, TUBB1, B4GALNT4, ATN1, GABRP, GFI1, ALDH1A2, TFPI2, COL9A3, ADAMTS4, SLC44A4, HGD, LMX1B, UBE3A, UVSSA, CATSPERB, MPC1, PKIA, CD248, HOMER3, KCNQ1, SRGN, FOXF1, PEX10, CDH18, IDO1, RPS6, HMGN2, OTX1, SOCS5, CTSS, B4GALNT3, CBX3, ADAM17

Column: cir-136-1824-s004.xls-DEG_Maternally_expressed_in_PE-Gene_ID
Genes (58): GOLGA8A, SPP1, STBD1, CTSS, ALKBH3, APCDD1, WRAP73, HLA-B, TMEM176A, CATSPERB, ALDH1A1, LUM, PCDH17, MLPH, SLC44A4, ISL1, CDKN1C, COL9A3, B4GALNT4, LAMB3, CXCL14, RAB1B, VIM, OSBPL5, CD44, IGFBP1, NPFFR2, HLA-DRA, FCER1G, DLX5, CBX3, SLC1A1, C1QA, HLA-DPA1, HLA-F, CD248, RNASE4, GDA, PLLP, OLFML3, C1R, RAC2, APOBEC2, CD74, NLRP2, C3, THEM4, SLC33A2, ACSL5, SNCG, MUC16, C1S, TYROBP, HLA-DMA, CFI, SPARCL1, TSPAN8, HLA-A

Column: cir-136-1824-s004.xls-DEG_Paternally_expressed_in_PE-Gene_ID
Genes (24): NNAT, GLIS3, PEG3, SPON2, CCDC85A, MEST, NKAIN3, GATA3, PDE4D, ZNF714, SIM2, MCCC1, NAP1L5, RPL22, CYP2J2, RHOBTB3, IRF7, ZNF280A, ADAM17, CUL7, FAM50B, OBSCN, PURG, DLK1

Column: cir-136-1824-s004.xls-DEG_Imprinted_genes_PE_cluster-Log2-fold_change_differential_expression_of_imprinted_genes_in_each_preeclamptic_cluster_at_a_P-value_0_05
Genes (145): SPOCK1, CMKLR2, SOX8, DIRAS3, PHPT1, THEM4, CYP2J2, TIGD1, FUCA1, HOXA5, MAGEL2, ZFP36L2, ZNF714, SPARCL1, PROSER2, NAP1L5, APCDD1, PDE4D, PRKAG2, EGFL7, MCCC1, GAST, HAND2, HOXC4, HLA-DRA, MEST, GATA3, THSD7A, KCNQ1, SLC44A4, LY6D, B4GALNT4, CFI, IDO1, FAM50B, C1S, DLK1, NAA60, PTPN14, SLC1A1, MUC1, RAC2, DLGAP2, LAMB3, SLC3A1, ANO1, TMEM88, HLA-DPA1, INS-IGF2, CUL7, C1QA, DLX5, FCER1G, MITF, OBSCN, RB1, PEX10, TMEM60, GLIS3, GNAS, MT1E, CXCL14, SPON2, FOXF1, PAEP, FSIP1, NPFFR2, IRX3, C3, NLGN2, RPL22, TYROBP, ADRA2A, GNLY, HSPA6, SCARA5, RORC, NLRP2, ISL1, COL6A6, PKIA, PLAGL1, ZNF280A, SNCG, RAB1B, ADAM17, CHMP2A, SLC33A2, VIM, NIPAL1, OSBPL5, LAPTM5, PCK2, PTPRR, NKAIN3, GPR183, HLA-B, IL1B, RNASE4, TXNIP, PEG3, CD74, CMTM3, ACKR1, TMEM176A, SLC18A2, LDB1, HLA-DRB1, GCNT3, ALDH1A2, DMKN, ADA2, ITGB2, SNURF, MLPH, PLLP, ADRA2C, CTSS, IGFBP1, CDKN1C, FERMT2, LIN28B, CYBRD1, FAM20A, BTNL2, FAM47E-STBD1, APOBEC2, IRF7, SPA17, HLA-DMB, DNMT1, NNAT, ZFAT, MAP3K5, FXYD3, HLA-DMA, NDN, HLA-DPB1, CATSPERB, DEPTOR, PURG, ALDH1L1, DVL1, DKK1, MMP1

Column: cir-136-1824-s007.xls-Maternally_expressed_genes_HED-Unnamed_0
Genes (169): DMKN, DHFR, FBRSL1, CD44, THEM4, LDB1, DKK1, E2F7, LAPTM5, CTSS, GAST, NTM, ZIC1, SLC4A2, CHST8, HOXA3, TLE5, RBP5, RB1, VENTX, ATN1, RNASE4, ALDH1A1, GABRP, HLA-B, PLLP, SLC33A2, VIM, OTX1, PSCA, NR1D1, PPP1R9A, ANKRD55, KLK11, GLT1D1, ADA2, IFITM1, PHLDA2, ANO1, NCF2, ZNF597, GNLY, MITF, TPTE, ADAMTS4, MT1E, CD74, ACSL5, FMNL1, CD52, MFN1, PHPT1, FNBP4, TMEM88, NLRP2, GCNT3, RNF39, IDO1, SLC16A9, GRB10, PRKRA, HLA-F, TFPI2, HOXA4, SLC44A4, FCER1G, CBX3, SLC1A1, IL1RN, FGFRL1, HAND2, PROSER2, UBE3A, GLI3, ACE, OLFML3, PCDH17, ALDH1A2, ZNF229, C3, IRX3, CXCL14, DLX5, ADRA2C, SRGN, SPOCK1, ATP10A, HOXC9, HOXB2, DVL1, TMEM45B, CHMP2A, MLPH, SCARA5, HOXA5, GOLGA8A, IDNK, ARC, SLC3A1, RASA1, APOBEC2, HNF1B, PEX10, ZNF581, CDK4, GPR183, MZF1, FSIP1, CDKN1C, MUC16, ALKBH3, DNER, NPFFR2, KLF14, MYL6, TYROBP, THEMIS2, ABCG8, NAA60, TCN2, OSBPL5, HOMER3, PAOX, TXNIP, FAM20A, MUC20, CYBRD1, ZNF136, ZFP36L2, PLPP2, B4GALNT4, LAMB3, HLA-DRB1, ALPP, PTPN14, IGFBP1, CAPN5, DEPTOR, FASTK, C1S, COL9A3, HOXB3, FLAD1, GCSH, CPA4, SULF2, B4GALNT3, MAP3K5, MECOM, SALL1, SOCS5, SPARCL1, PKP3, TP73, RAB1B, SLC67A1, KCNK9, ISL1, FOXF1, MAGI2, SPP1, GDA, RAC2, PTPRR, KCNQ1, SLC18A2, CXCL16, ACD, HOXA2

Column: cir-136-1824-s007.xls-Paternally_expressed_genes_HED-Unnamed_0
Genes (82): ZNF280A, SIM2, ADAM17, HES1, PRDM16, MUC4, ZNF225, MKRN3, TUBB1, MCCC1, SPA17, ZFAT, PSMC6, ATP5MK, RPS6, CCDC85A, HMGN2, CMKLR2, NLGN2, GATA3, TMEM52, DGCR6, TIGD1, C9orf85, CPXM2, CMTM3, RHOBTB3, GFI1, TMEM60, FUCA1, CBR1, CYP1B1, DLGAP2, ZC3H12C, MEST, CDH18, PEG3, IRF7, FERMT2, PKIA, MCTS2, PEG10, NAP1L5, AGO1, ZIM2, FOXG1, KBTBD3, PDE4D, SGK2, COL6A6, PIERCE1, FAM50B, LIN28B, PLEKHG4B, PLAGL1, GLIS3, CYP2J2, ISM1, RNFT2, ZDBF2, SGCE, SPON2, RPL22, ZNF714, NDN, GNAS, APBA1, COPS9, CHD7, TMEM247, DGCR6L, PRKAG2, CUL7, RAC1, DNMT1, TSHZ3, DIRAS3, EGFL7, MRAP2, THSD7A, PURG, NIPAL1

Column: cir-136-1824-s003.xls-DEGs_Cluster_PE_P2-Genes
Genes (2299): TUBB4B, FER, PRCP, GPHRB, SLFN12L, LAMA2, SLC27A1, PEX12, FAT1, RFX5, CNEP1R1, SMCR8, KCTD14, ALKBH5, COL5A1, ERLIN2, HFE, CAPN15, PPCS, KIF11, BCL2L13, TMEM70, PKIB, MFN2, HES4, SOX8, KRR1, STAT3, BCAS4, GAB3, SPO11, SLC60A1, TMEM115, LGALS1, SDR42E2, ZNF37A, ADGRB2, SHISA5, COL4A1, INPP5F, GNAQ, CYTL1, NANP, ERBB3, RAC2, SACM1L, VASN, LASP1, HBG2, ZNF350, EPG5, XBP1, RPS15, CEP85, FKBP14, S100A10, FERMT2, BECN1, ZFP42, GMCL1, ZNF460, SPANXN2, ZNF345, MRFAP1L1, SH3PXD2B, ATP10D, OTUD4, MED9, CNN2, FYB1, ZNF318, TLR7, HEATR4, KIF3C, CLEC4A, OPLAH, MRPL20, HPRT1, MTMR11, CES2, JARID2, TERF2, BCAR3, CCR4, LRRC10, TDP2, KDM4C, TMEM14B, KIRREL2, AZIN2, EIF5A2, ANAPC7, ATP5MC3, PPP2R5E, MET, TIMMDC1, HIPK3, SNRPD3, POLR2G, CYP1A2, CYRIB, GAS6, NCKAP5L, LILRB2, APOBEC3A, FOXE1, AFF1, LAG3, CKLF, LGALS3BP, TRPV2, TCAF2, ZNF33A, EEA1, PSMB10, CTHRC1, CMPK1, TBL2, LYRM2, MORC3, GPR65, REEP3, FAM120AOS, ARSG, STK4, CD19, MPDU1, CACNA1E, LAD1, NCCRP1, SERPINE2, CCDC200, ZCWPW2, PTPRD, PTPN12, MBNL1, CASP12, CLDN17, GPR137, SELENOW, PTGIR, TLCD4, DOCK10, RAB8B, PCID2, APBA3, WASHC3, FNIP1, TSPAN7, NXPH3, PLAC9, INMT, CLASP2, APMAP, CUX2, ZNF679, MMACHC, MARCHF10, MKRN2OS, HSP90B1, CREB3L3, MYADM, NOXA1, PRKAG2, RGN, CAMKK2, ANKRD13C, ZMYM5, TAS2R60, DPAGT1, AFAP1L2, SNX27, PLGLB1, PRKAG1, SLC35F2, EIF2B2, MS4A7, ZMYND19, NEFH, SSR2, HACD3, NAPB, UBTD1, PITPNC1, SLC38A7, RPA1, LRWD1, TBXAS1, ETS1, TMEM62, VSIG10, SOSTDC1, IGFN1, HERPUD1, TIMP1, KLF6, OR2B6, IK, BRSK1, SNX25, SORL1, LAMB1, ARHGDIB, NCOA2, GRIN2A, RTL9, APOD, PPIAL4G, ERBIN, TMEM219, RTN2, PLIN2, SRR, HAS3, HLX, RUNX1, ZNG1E, ARHGEF2, DRP2, CXCL1, CLSPN, PCDHB12, COMT, ARHGEF3, ZFAT, IRF9, ENDOG, SORCS3, INPP5A, ZNF770, C6orf141, ST3GAL5, MMP9, ZMYM1, SLC39A11, PTPDC1, B4GALT3, PLAGL1, NTN4, RPLP1, ACADSB, GADD45B, LILRA2, CGB7, MRPL2, CRK, SQOR, RUMY4, MYL12B, LRIG1, MYBPH, GIPC2, CLIP4, CTCF, LZTS1, SETD3, PLTP, ME2, BKGD, AGPAT2, FEM1A, SLC10A2, TAB3, LCE1B, OLFML2A, SLC35A2, CD53, FAM13A, UHMK1, OR51I2, CDH10, CCNE2, FAM131C, UBE2G1, DDRGK1, TOM1, PSEN1, AK3, PDS5A, ALOX5AP, DPYS, ZMAT3, PRSS23, SH2D5, EBF1, MTRF1L, CD200, GLCE, NABP2, A1BG, FCER1G, RNPS1, DUSP16, PJA1, COL5A3, PACS2, TRPC6, TMEM229A, PRDM9, FHIP2B, IL36G, CD74, LURAP1, PANK3, GULP1, PCDHA1, YWHAZ, RNF207, S100A12, TWF2, DUSP14, DRG1, APOOL, C21orf91, APLN, SYK, RNASEL, ANKHD1, KIAA0319, RPUSD4, AOC1, MRPS18C, RPS3A, KRIT1, ZNF566, SIL1, RBP1, NLRP3, ARIH1, FABP6, RAD17, NRG4, EVI2A, PRRG4, FMOD, ZNF682, TAF5L, ETV5, DAD1, FBXO28, PHC3, PRKCB, CCDC83, MAP3K11, FERMT3, RAB3GAP1, ZP1, D2HGDH, RNASE2, TGM2, DCAF1, NGRN, SMG9, RAD21, TRIR, PCK2, GRIP1, HLA-B, P3H4, ATG101, GGPS1, RIPOR3, TBC1D32, RHD, PPP4R3A, TMTC3, DEF8, GNA13, SAMD9L, NUDCD2, PAXBP1, H3-3B, PDPN, CCDC137, PCDH11X, HBQ1, HDGFL3, TM2D2, CDC42EP5, MBTPS2, GAST, SETSIP, PARVB, RBBP8, ABCD3, TTYH3, WAS, MID1, UCP2, ZMYND8, FOXF2, MYO5A, TMEM33, TMEM220, RRAS2, BLTP3B, HAAO, NPTX2, PDE6D, TMEM248, HHIPL2, FAM241A, CDC50B, ZNF239, EXOSC5, TMEM176A, PIGR, NSG1, ADAMTSL4, PPP2CA, CREBBP, DLK1, CASP2, KLHL25, KIF3B, ADAP2, RAB29, PPP1R3B, SH3BGRL, AASDH, MNDA, GALNT3, HIF1AN, ARSK, TRMT10B, AKR1C2, COL3A1, AXIN1, PBRM1, PFAS, B2M, BICD2, TEX14, HACL2, EGFR, PLXNC1, COL8A1, AAK1, EHD2, ZC2HC1C, ZSCAN4, MAPK4, CSDE1, SPRED1, SRGAP2B, PDCD6, NUP42, SPG11, FADD, PROK1, NDUFB5, LIMS1, PJA2, CHMP2B, SLC9A1, ARIH2, VASP, OBP2A, RNF122, OPALIN, LDHB, SPATA16, CSNK2B, CSAD, GSAP, DPH3, OPTN, CCDC47, ENDOU, CRBN, TMEM69, CACNB3, CTSS, M6PR, NCKAP1, TSPAN17, CALM2, SORBS3, PDGFRB, HLA-E, EVA1C, PRIMPOL, EXO5, CYP19A1, TSLIG3B, MATN2, ZNF175, CRCT1, PTX4, ALDH3A1, FOXR2, TXNL1, MIER2, TFAM, IMP3, LZTFL1, MCRS1, UBE2V2, FBXO22, FAM78B, UBA2, EMILIN1, ADAMTS19, DAPP1, LYZ, MATR3, SNRPA, CD37, APPL1, NIN, ZNF417, ANKRD6, MNAT1, H2BC12L, CTSC, PRRG1, EXOC6B, ACE2, HCK, NMI, EMG1, BTNL2, ADCK1, PDE2A, U2SURP, ZNF775, GFUS, LRRC3, POLR2A, SNX21, TBP, TENT5A, LRRC30, MAGEL2, SERPINA6, CEBPD, CDKN2AIP, SLC6A1, XRN1, ARHGAP21, MAPK1IP1L, EIF5AL1, KLF9, OLFML2B, RBM4, PPP1R8, TBX3, ZDHHC13, LRP8, PUM2, AUH, SERPINB9, CRNKL1, ILRUN, NR2C2, PLEKHA7, ATXN7, CLGN, DPM2, TMEM128, FUZ, FGF16, ST8SIA2, PDZD2, PON2, ZSCAN12, SELENOM, BSND, FCAR, HCST, MYO6, SLC6A17, IMPDH2, FAM53B, TM4SF4, ZFYVE19, HLA-DRA, NEXN, GLTP, PITHD1, THOP1, TIMM17B, PSMA8, SCAMP3, CHCHD2, BTN2A2, EHBP1, COQ7, NDUFA10, P2RY13, FAM171A1, TM9SF1, MYCBP, LAP3, USP53, UNK, IFNA21, MYF6, MYO1B, ACOXL, TIMP4, RNF13, SCRG1, STRA8, PRRT4, IFIH1, ETFDH, ACSM1, VKORC1, FOXN4, SRPX, GALNT15, SLC6A13, PCNT, GRID2, DEFA1B, LPAR3, FBXO33, DPM3, TRPM6, ABRA, AHSA1, FASTKD5, CX3CL1, AXL, TSPO, FADS1, ZNF14, AKIRIN1, TBC1D1, PDXDC1, RTL6, CASD1, NPEPL1, XRCC6, BNIPL, DUSP4, ZNF576, C2CD3, NOS3, PATL1, COPS6, CERS6, IL36RN, PPFIA1, BPNT1, SLC38A1, CSK, RNGTT, ATXN1L, TTLL4, CDK17, LINGO1, TSC22D3, SLC10A3, UMAD1, EGFL6, ALG2, BTN1A1, USP33, CCDC3, SMCO3, ERN2, SF3B1, KCMF1, LIAS, STT3B, C2CD4B, EID1, SIRPA, CTC1, EOGT, VAT1L, F3, TAF4, NECTIN3, ZBTB41, FIGN, LRRC8D, DENND6A, FTHL17, DGKQ, FSCN1, KCNMB4, DRD3, STAT1, RNASE3, MAPK3, BLOC1S6, MAP3K7, ZNF23, PLK5, MS4A2, BMP6, SGCB, CLEC4G, OAZ1, ZFAND5, KIAA1549L, PRPH2, TBC1D2B, PEX3, PRR5L, PSG6, TBX22, SLC11A2, CHMP2A, ENTPD1, ZFP2, AKT1, RFC2, PPM1K, UBE2L3, RFESD, PDLIM1, DLGAP4, EIF4H, PELP1, NME3, RDH13, GNPDA2, ETAA1, ARMCX1, MBTD1, SPMIP2, PEAR1, FBP1, GNAI2, TMED4, GP6, DPYD, NUS1, ARHGAP9, C7, TM9SF4, PERP, DIABLO, MAML2, SEPTIN11, ZNF573, ADA, PRDX2, EPS8L1, PDRG1, SMYD2, TUBGCP4, THAP4, RTN1, CEMIP2, CAPRIN1, HYCC1, TUBB2A, SNX19, DCAF6, PCDHGC3, PLCG1, ACKR3, KBTBD4, ARFGEF2, CPD, CMBL, MAPK12, F2RL1, OPN1MW, TBX2, RNF157, ECH1, CCDC88B, TSKU, C1QL3, DDB1, TNFRSF25, SCAF4, SH3KBP1, EML1, MTM1, ASIC3, PILRA, DISP1, SNRNP40, RHOC, PER2, PGBD2, OSCAR, DDIAS, CHRNA6, CPXM1, ZNF605, MEOX2, PDLIM5, PRDM10, NPB, THY1, MAST3, LONRF1, SLAMF1, SLC5A6, TGFBR2, SYNJ2, SPTBN5, PARG, DYDC1, ANPEP, E2F6, ST3GAL1, NPAT, RAD51, LZIC, GIMAP8, USP34, CCDC179, CDC42EP3, EBI3, BPTF, EVA1A, CHIC1, ARL1, SLC43A2, MYH11, TIMM8A, GJC2, PIP4P1, SLC25A1, TOR3A, ST6GALNAC3, ALDH3B1, ADAMDEC1, QKI, C5, RAP1GDS1, NR2F2, SYF2, ANTXR1, MMRN2, MYL9, SH3PXD2A, ACADVL, DCPH1, FRG2B, SRGAP1, ZP2, RTCB, SBDS, NEK7, UTRN, ALKAL2, NETO2, GNA15, HNRNPK, UBAP2, FKBP10, NTPCR, NECTIN4, ARFIP1, CPEB4, MGAT2, SCN9A, MED19, RNF11, PTGDS, SNCAIP, GAR1, SAE1, STAB1, MOSMO, DPRX, ERCC8, POU2F2, SH3TC1, RBM18, SASH3, KRTAP10-11, OR6M1, SOS1, P2RY2, FBLN7, SUSD4, SZRD1, IFNA2, DDHD1, GPR34, LCN2, SRPRA, SRP54, CHRM1, DKK3, PTPN6, SLC7A7, NSD3, ZNF610, RAB2A, MFSD1, LEUTX, ADGRA2, RPL38, OARD1, EIF3K, LIMS2, TMEM51, PSMB6, KRTAP9-2, RBMXL1, PITPNA, ELL2, METTL13, MYOF, BIRC3, GPX8, STARD13, ACTL8, ANKRD34A, NDFIP2, EFNA1, EMC1, DNPEP, TFPI, USP27X, SLC25A24, UTP14C, PAPPA2, SH2D3C, RASL10A, TMSB10, IRAK3, ZDHHC6, ARL14EPL, CBL, PPTC7, DNAJC8, SLC41A1, BEX4, STING1, KRTDAP, OR1K1, NSMCE2, FXYD6, AVPR1B, OR1E1, TSPAN6, CDX4, PDGFC, LCN1, PMS2, DOK2, DNAJC16, AEBP1, SYN2, PBDC1, LILRA1, PKN1, DNAAF2, TMEM39A, IL18R1, ZNF17, OSMR, HMCES, PTK2, CYBA, SYDE1, GATA3, LSP1, UPRT, FBXO36, F13A1, SRSF6, ATP6V0A4, UBR5, NALF1, AKR1A1, NFAT5, GPSM3, CFAP57, SCIMP, ADCY3, COPZ2, TUBA1A, PDF, FBXL20, OVGP1, EXTL3, STRN3, RAB3IL1, ZBTB21, NDST2, TUSC3, FAM135A, SCGB3A1, TEF, CRACD, SLC7A6, ZMYM3, SLC35F6, ZNF680, WDR20, RFWD3, CRLF3, MTHFD2L, SPI1, FYCO1, TNPO1, GNB2, GNG12, RIOK1, PRKDC, CCDC12, C1QB, NXT1, MAL, TSPEAR, TYROBP, HLA-DMA, FAM20A, XPOT, ITGB2, C11orf65, PELI1, PXK, GLDN, MCRIP1, CST3, ADAMTS3, H2BC18, APIP, ZNF503, NVL, LGALS7B, DNAJC17, VGLL1, C3AR1, CMKLR2, CSMD2, ATG4C, PRICKLE3, PITPNM2, GSTP1, PCDH18, IL2RG, RBM12, DNMT3A, IFI6, RAD9B, NUP98, XKRX, CAPN7, PREX1, ARMC5, CDK12, GPT2, ABCA5, CHCHD4, MSRA, OLFM1, DTX2, PRSS8, GGT5, ICAM3, DNTTIP2, DCTD, LRRC47, TM4SF1, SOD3, CMTM7, MAN1C1, HDLBP, FAM156B, PARP6, SLC46A3, GNG2, CADM3, TLE3, RBM22, PDS5B, TESC, PTPRO, OR51B4, MLPH, PSG2, ATPAF1, GNL3, C6, STX1B, S1PR3, KNSTRN, NRK, CC2D2B, DHDDS, ILK, CCDC148, CTSO, IFNA4, MYO10, TMIGD1, LHFPL6, PHETA2, MXRA5, NLRP8, ISM2, C14orf119, PFN1, H6PD, DNAJA4, ITPRID2, USP20, RPL9, GALNT17, KLHL8, PYGL, SGIP1, TBCB, WWTR1, EVPL, MRPL3, DDR1, BCL7B, FICD, TNFRSF10C, SPIDR, EPB41L4B, KCNK17, ARPIN-AP3S2, CLEC4M, COL6A1, PKD2, SIRT2, TRAM1, EME1, LMOD3, STYXL1, EHMT2, JMJD8, FSD1L, RHOBTB1, OR9K2, STPG2, STK24, CX3CR1, PLCB2, INO80C, PCSK7, MTX1, MZT1, NELFE, KRTAP4-5, ARL4A, METRNL, SERPINI1, ZBTB46, MYH15, MRPL9, ELAVL4, BEND3, MTA1, NDUFAF3, CLN3, HECTD3, THSD7A, GPC4, MIEF1, C16orf46, NUAK1, IWS1, PLA2G12A, ACTR6, SOX4, RNF38, CPM, XRCC2, SNRPB, SLCO1B1, ARHGAP25, SLC39A9, GDAP2, PARD6B, POLR3GL, PRPS1, POR, KLB, CLP1, WIPF1, S1PR4, HELB, FAT2, CNGA2, FOXS1, NCOA4, UBE2Z, CAMK2G, CEP350, SORBS1, SLC31A2, TMF1, NAP1L4, PSMA4, RRP12, FAM177A1, STIP1, CIPC, GAPT, ZNF628, FLYWCH2, ZSCAN20, PRIMA1, MED8, GBE1, SLC19A1, FKBP2, TRMT1L, CLTC, CLEC14A, ANO6, WASF2, NUMB, ERRFI1, TMEM17, RGPD6, TIMP3, ESRRG, HMGXB4, P4HTM, USP40, POLG2, CEPT1, TMED5, PURG, CDK16, ACOT6, OGFRL1, CYTH1, ADAM30, GRHL1, ADK, CCNT1, ZNF681, EXT1, KDSR, SLC6A15, SLC16A12, ATP6V1A, PYCR1, RPTOR, LNPEP, SULT1E1, BCAP29, MORN3, DMD, STAT5B, COL5A2, PGLS, CYTH2, RPN1, NFAM1, PTCD2, KCNH6, BRAF, AGO3, DERL2, NECAP1, CPQ, FBXL2, NIPAL1, FRMD6, MED26, PDXK, YPEL1, PMF1-BGLAP, CA4, SLC22A5, BCL6, GPR32, VIRMA, ERGIC2, G3BP2, UBAC2, PRPF31, ANKRD26, USP42, P3H3, SLC18B1, PRAM1, ADAM12, OR6C76, ZSCAN5B, SRD5A3, NAALADL2, FABP7, SPIN1, TEX44, ACTL10, ATP9A, USP37, LYPD6, CACNG4, OR8G5, OSBPL5, GTF2A1, OR10A5, SEMA4B, EFNA4, OR2M7, TAFA3, TXNDC12, NKD2, MAN1A2, MCM8, ALMS1, TUBE1, CDK13, CSNK2A3, YBX1, ZNF778, CORO1A, ITCH, CFI, ATMIN, NRAS, SLX9, PSME1, KCTD9, CACNA1C, PPM1A, NMU, CYB561, H2BC5, CD247, C1QC, C3orf22, TRIM43B, FTSJ1, OR10Q1, TMEM59, MAFB, ITGAM, CAVIN3, PARD6G, C10orf67, ANKRD31, DLX3, NBEAL1, ACTR3, AIFM1, CYBRD1, FBXW11, GFOD1, CATSPERT, LGALS9, CNOT7, EIF2S2, CD99, ARMCX3, PAIP1, BNIP1, NUFIP2, RAPGEF1, WDR47, SOX12, GGA1, SRL, RALGAPB, TAF1B, COXFA4L2, PYROXD1, PLXNA1, TMEM200A, MTDH, LRRFIP1, H4C11, ASGR1, PTS, SLC17A3, USP46, KIF6, HTR4, PCP4, ZNF672, GALE, TNFSF13, LPAR5, ZNF407, RPS6KA4, RAD51AP2, MMP1, RAB32, GNPTG, TRIM46, WRNIP1, DNAJB14, EMILIN2, BCR, BIVM, WTAP, FASN, VPS50, HEMGN, SEMA3E, GBP2, EPHX1, LRRC8A, OR2T10, AOAH, TJP3, PYCARD, MYSM1, GOSR2, DPP4, MYO9A, GREM2, PLSCR4, IRF2BP2, ACBD5, EID2B, MAF, AP3S1, TMEM38B, WNT2B, KRTAP10-10, NET1, H2BC9, YEATS2, TPM1, NDUFS1, GZMH, SPAG16, HSPBAP1, GHR, OR4D5, TMEM168, XPNPEP3, KRT25, RTF1, SLC2A11, WBP1L, TRIM37, CYBC1, HDAC2, ZBTB10, PSMB8, CLEC3B, COMMD10, C8orf33, ZNF768, ADRB3, RUSC2, SRPX2, ECSCR, KAT8, TET2, NSRP1, BIN1, CD34, C11orf52, PLAU, PSMB7, KRTAP19-6, SDHB, ALDH2, ADA2, KNDC1, LEP, ADRA1D, RPUSD3, OR13F1, LDAF1, CEP20, PIK3IP1, IL13RA1, MACROH2A2, TFAP2D, VIPAS39, MTNR1A, FAM76A, PKP2, ZSWIM4, SEC62, FATE1, MYBPC2, ING5, APOBEC2, CIC, SCIN, ATP8B2, GTF2IRD2, TFEB, NCOA1, AIPL1, RFX8, COL4A2, GPR179, STEAP4, PTGER2, MEAF6, ERN1, KMT2C, LAMA4, PLEKHF1, UBR1, SLC30A1, EIF2D, MBD1, BUD31, SLC1A1, ZNF660, NOL9, CNST, KLHDC9, MS4A4A, IL1RAPL2, TLE1, MITF, RABGAP1, GLE1, SMYD3, TCF21, SPDYE6, HOXB7, CTXN1, CST9, SNX6, MORN2, H2AJ, RIMBP3, DDX42, CFAP47, CFAP418, ITGA7, CCDC121, FKBP5, LIMCH1, CCNK, MOB4, WDFY3, CITED2, PLEKHA6, NOMO2, SLC2A1, DUSP10, ZNF704, SPTLC3, HBD, TARS1, SLC25A3, ZNF91, SORBS2, ACER2, SIK3, NHLRC2, TPT1, TSR3, DAAM2, AIRIM, LRRC1, HMGB3, PLLP, RSPH14, FRAT1, SUPT4H1, ANXA5, BTF3L4, ADAM17, OPN1SW, ARPC2, C18orf54, IFITM3, LGR5, BCAT1, PLCD3, PROM1, LANCL1, DERL1, RXRA, SLC39A1, IPPK, RAE1, KDELR3, CLEC7A, MBD3L1, GPX1, NGDN, LRRC4, NBL1, SPARCL1, ANGPT1, ENDOD1, DNA2, KRT15, SOD2, OR7E24, MRRF, DEFB114, DPP3, C4orf50, CWC25, BRD10, SNAI2, BANP, NKAIN3, ZNF28, FXR1, IL16, PEX1, CCDC50, DNAJB12, CHCT1, PLEKHA1, NAA60, YIPF6, XPNPEP1, PLPPR4, AKR1B15, ABT1, CDK10, PRKCA, ABCA1, SPCS3, DRAM1, SEC14L4, LHX2, JRKL, CD33, ALCAM, UTP14A, KYNU, RNF115, ZG16, CAMP, CASC3, KLHL5, SPIRE1, LGR4, LSM14A, AMD1, RUVBL1, KCTD2, ZSWIM6, SERPINB8, CHORDC1, NPRL3, NIPBL, DDX51, AMFR, DCHS1, BCDIN3D, ZNF335, DRC10, SLC22A31, SELENOP, GCC2, NCSTN, MED12L, ANTXR2, AGTR1, LMO4, VRK2, ZNF862, FBXO3, AQP11, ISOC2, MIER3, NLGN1, YME1L1, RTL8C, PRTFDC1, PRDX6, CYP4V2, ATPAF2, OCIAD2, CYB5B, SETD4, CHURC1-FNTB, ZFPM2, INSIG1, MAPKAP1, LY86, LMCD1, PHTF1, SLA, LRRC58, RECK, MYB, IL1A, TRIM24, STK17A, MEIS1, MUC15, POLR2D, PROCR, PRAG1, COX4I2, TSC22D2, SMAP2, KCNS3, THOC6, PSD4, AMHR2, FYN, TMEM223, THAP10, NADK, OPN3, GFPT2, SPCS2, VGLL2, ZNF182, LGALS3, SOX9, VCAM1, SPTY2D1, DHX32, RCBTB1, ZBTB7C, GCAT, SLC35D3, HK3, SLC24A4, SLC1A4, SPSB1, RASAL2, HS3ST1, ISY1-RAB43, SHPK, LAMB2, NUDT14, MSN, OSTCP2, FGF23, CYP4A22, FCN1, GADD45GIP1, RCN3, TMX4, STOX2, GMEB1, RASSF5, C1QA, MTMR1, METTL4, MRPL28, DNAJB9, CD96, CISD2, TIGD5, ARK2C, IKBKE, EFS, FTL, SYNM, IGDCC4, OSCP1, CLK3, TAS2R43, HDIP1, DPYSL2, MMP28, AIF1, CALHM5, DDX19A, APOBEC3F, TLCD1, SLC35C1, DAB2, R3HDM1, DHX40, DDA1, SERPINI2, COA8, PTCH1, SMIM29, PLAAT5, FRG1, ETV3, GFM2, GDF5, SMAD3, SELENOS, SLTM, DSC3, SYNGR1, PTTG1IP, ENPP1, HCAR3, ARHGEF37, PIGO, BLID, ZNF404, NTHL1, GASK1B, STAM2, RAP2A, IL2, EXPH5, ZNRF1, OR6B1, GLB1L, GSN, HDC, AGTRAP, RAB3IP, NEIL2, ARHGEF7, RIN2, HS3ST3A1, SPATC1L, CDS1, IREB2, UBR3, EFCAB12, RAB17, ARID2, TUBAL3, CXCL12, EIF2B1, TRIM39, ATXN1, SHTN1, ADGRG6, C1orf56, SLC6A2, ZDHHC16, HLA-DPA1, DUSP1, PRKD2, FNTA, SHANK2, VRK3, MAMDC2, INO80D, RBM48, MYOCD, IL38, TGIF2, HOPX, KRTAP3-2, PKNOX1, CYGB, TRIL, ZNF644, EOLA1, PRKCZ, ARL6IP6, RAP1A, NAGLU, PARP10, FUNDC1, UFD1, GIGYF1, H2AX, CORO2A, ARID4A, LAMC3, KCNA3, SIAH1, CCDC169, EPOR, SCPEP1, TSPY8, ELF3, VXN, POLR3F, DNAJC28, GEN1, SGMS1, TANC1, LIMK2, PARP12, MAP3K13, PEX13, PAPOLG, SLC6A6, EMP1, ABCC4, HTRA1, ZCWPW1, HLA-DOA, CABP4, MAP3K8, GPR85, IFITM2, HINT3, PSMC4, RNF4, DEFB107A, LPAR2, SEMA3C, GFOD2, FHIP2A, RAB11FIP5, TPD52L1, SEC23A, PGBD4, COX6A2, NFIX, ZBTB38, H2AC17, SOS2, VCAN, LDHAL6B, DEPDC1B, UTP11, ELP1, CREB3L2, PANK2, SAC3D1, WDR75, TANC2, LRRC34, NCKAP1L, COBLL1, KRTAP13-3, CCL13, PIP5KL1, LRCH4, PTPRQ, SERTM1, ZNRF3, VTA1, UBQLN1, REV3L, IFT74, GLS, PLK2, SIGLEC6, KLF10, TAS2R8, SRSF11, B4GALT6, PCED1B, CGB5, SOCS1, GGCT, ETNK1, PGGT1B, BCKDHB, TEX10, MSL3, WWC3, IFI16, ZAR1L, CD274, CSTB, FAM90A14, PACSIN2, TRARG1, NRROS, MNS1, ABCB1, DDAH1, LSM12, TVP23B, SPIN2A, SLC2A10, C1QBP, MGST2, C1QTNF5, FANCC, NOVA2, ZNF236, DMWD, TNFRSF11B, ADAM33, COG1, RWDD2A, TMEM176B, NFKBID, CLMB, MFSD2B, TLCD2, NOSIP, PALLD, UNC93B1, HP1BP3, RGL1, AKIP1, ADH5, DLG3, KHSRP, LONP1, IL1R1, NAIF1, MYH9, MECP2, TRAF6, PARL, GCA, ZDHHC22, KREMEN2, NEK11, GLA, HNRNPH3, TNKS, NUBP1, RHBDF2, AP3B1, PPP1R14D, CNGA1, PRKCE, PRCC, GYG1, TMEM208, LAPTM5, DPM1, IRF8, MATN3, PRELP, FHL2, SPTBN2, RGPD1, SLITRK3, OR8D1, PARM1, CHMP1B, CDKN1C, DNAJC10, PDIA5, CRB3, FKBP8, C1orf115, STT3A, CMTM3, TMEM54, HMGA1, DUSP29, ZNF655, NID2, CREB3L1, PFKFB2, PADI4, COL9A2, GOT1L1, PTGS1, MFSD2A, IBTK, STAP2, SERPINA1, LYPLA1, NCOR2, GALK2, IDH3A, HTRA4, CFDP1, CEACAM8, DPPA4, DHRS7, TYMP, CLCF1, NNMT, KYAT1, SLC43A3, ELOVL6, SMIM43, OCRL, TMCO4, WFDC10B, BICRA, LGALS16, IGFBP2, GHDC, HAPLN4, SSB, ZNF396, HSD3B2, SFXN2, PRRG2, SERPING1, TMEM138, CARD16, NAT2, SLC25A22, CARMIL1, CWC22, KCNK12, OR52B2, DIDO1, PAM, ITIH5, AGFG1, RRP9, RENBP, FUBP1, PDGFD, HPGDS, SECISBP2L, FAM229B, PGLYRP1, SLC44A3, GABRA4, TUBA3D, CD3G, TMC8, DNAJC9, RNASE6, SLC6A11, ELMOD2, FTH1, PSMD5, ZBTB16, SIAH2, ZNF880, IGFBP7, FOLR3, RHOA, PLA2G15, PITPNB, CDKN1B, UBXN7, DCP2, ZNF559, BRI3, H4C16, PALM2AKAP2, RSRP1, TP53BP2, RABGGTA, GPR22, BHLHE41, ISCU, ITGAL, SLC66A2, IP6K2, ATP6V1E1, CHIC2, TMEM119, IGFBP3, MOAP1, CD48, RAX, UBASH3B, IRF1, NUP160, ATG14, HIRIP3, H2BW1, IDUA, SEPTIN7, MCAM, MBD4, C1QTNF7, CD4, ZYX, MED13, WDR6, RNASEH2B, CCSAP, TRIM23, ELOVL7, INSL4, TUBG1, YTHDF3, BFSP1, RGS18, SP4, MFAP3, LOXL1, OR7G3, ARRDC3, NFIB, RNF130, HM13, MCMDC2, TP53TG3B, IRAK1, GPX2, A2M, CNOT9, STS, NSFL1C, ITM2C, SPATS2L, TRIM33, SEC14L5, NPY5R, ATP5IF1, BMP4, FANCL, MS4A6A, HBZ, SLC22A4, MAPK13, GJD2, STAMBPL1, HYCC2, INTS14, ARHGEF12, MYD88, ITGB3BP, CALCOCO2, HNMT, USHBP1, CNIH4, CLIP1, B3GALNT2, GGCX, CAMSAP2, MKNK1, MC1R, FAM184B, APOE, RBM41, TOR1AIP2, ST6GAL1, SREK1IP1, FFAR1, DLX5, PAK1, MAPRE2, ZMAT2, CD5, RNASE1, ERO1B, SPRTN, AACS, PRSS33, CDK8, RASAL3, SLCO2B1, SLIT3, OSBPL10, ZFP37, CAPN11, RRS1, DPYSL3, XAB2, ULBP1, S100G, FAM168A, SLC25A47, ZNF649, MAEL, DNAJB1, PHF10, TIPE1, TMEM9, RAB31, SYTL2, SCG2, ACSL3, TM6SF2, SLC33A2, COQ10B, CD209, PLPP7, TECPR1, VAMP3, NCDN, PROM2, CCDC134, SERTAD3, SLC7A11, CD163, DNAH17, CPA3, FZD4, IFNGR2, PRXL2A, NBR1, PDLIM7, SSBP1, METRN, ADIPOR2, GCM1, COL1A2, SP1, UFC1, GPD2, GATAD2A, C1orf21, HLA-DMB, GATAD1, ERBB2, C16orf86, ACER3, PLS3, ST7, UBTFL1, SYNJ1, ELOA, SYT7, H3C11, SMIM5, INTS5, METTL21A, PLEKHO1, TSPAN4, TRAPPC3, KLHL30, LARP1B, RILPL2, LMF2, PRELID3B, CSF2RB, MUC1, BRWD1, MYOZ3, APBB1IP, GNB1, RFTN1, GRAMD2B, DENR, BAG3, UBE3B, RAB28
